Paper: PMC12595038
Source: Rummagene, which extracts columns of genes from supplementary tables. Genes are given as human symbols even where the study used another organism, and not in the table's order.

Column: 41467_2025_64809_MOESM3_ESM.xlsx-Sheet1-Unnamed_2
Genes (410): HNRNPA0, RPL18A, KNTC1, TMEM33, COPA, SERPINB4, NCAPD3, RPS13, SLC25A1, CDIPT, UTP20, FBXO28, EIF3C, EXOC2, TOMM22, CTNND1, IPO5, EXOC6, CTTN, CTSD, AKAP8L, RPS14, FBL, PPP1CA, ANKRD28, MON2, ARPC3, LDHA, CGN, CCDC22, ACSL3, MYO5A, HNRNPA3, ZNG1F, CLASP1, ABCF3, PPP2R1A, PSMC3, LMNA, HSD17B11, NDUFA9, SPTLC1, ARL1, RPL32, RPL10A, TNKS, DHX15, AIFM1, SPTBN2, SLC25A25, KIF7, RBFOX2, TRRAP, CTNNA1, RPL17, IRS4, ARHGEF2, HEATR1, RPL18, MYO1C, ACLY, RBM14, CANX, NOL6, FUBP3, YARS1, SNRPD1, GLMN, RPL23A, LBR, ARAF, NCAPD2, RPS4X, AGPS, CDC42, IRAK1, CAND2, FANCI, RINT1, PPFIA1, ERLIN2, HBB, PALS1, HSPD1, UBR4, IGF2BP3, MYO1B, CHTF18, NUP214, PDCD11, NDUFS3, CNOT1, NOP14, ACOT9, NF2, UBE3C, RANBP2, MYO5B, RPTOR, RPP30, DDX28, SPTAN1, COPB2, VPS51, DUSP9, KDELR2, PUM1, RPL7A, ACTN1, PI4KA, ALDH18A1, PKP4, NCAPH, RPS8, DYNC1H1, LUC7L3, RRP1, GCN1, ADAR, EHD1, NUP205, RBM39, TJP1, HACD3, PSMD2, IPO9, RPLP0, PES1, HIP1R, PGK1, EXOC4, EEF1G, DCTN1, MTOR, IQGAP3, RAB9A, HNRNPU, SFXN2, HNRNPK, AAAS, RPL26L1, RPS3, HEATR6, MID1, TKT, FLAD1, LGALS7, NAV1, FMR1, ACP1, YWHAZ, ARPC2, NUP133, ACTR3, NPEPPS, NONO, HSPA9, RPS20, CORO1B, CHUK, SLC25A24, UTP15, XRN2, NDUFA13, NUCLEOLIN, EEF1A1, VIRMA, SUMO1, EMD, RPL36A, SEC16A, IPO11, RARS2, DDB1, COG3, SEC11C, SNRNP200, ORC5, PHGDH, SLC25A5, KIF2A, ANXA2, RPL9, ENO1, SF3B1, MYO1D, TFRC, RPSA, PRPS1, LMO7, HSD17B12, RPL15, EEF1B2, XPO6, PRPF8, VPS35, RPS3A, ECPAS, AARS2, MYO18A, TPI1, RPL35A, OPA1, PTPRF, PSMA3, SRSF10, CDK2, RPL6, NDUFA10, TIMM50, PSMA1, ATG4B, CDC42BPB, U2AF2, SSR3, SMN1, RPL3, AFDN, MYO6, KHDRBS1, G3BP2, HNRNPR, CPSF1, FXR1, RAB1B, IPO7, CEP350, NDE1, ARF4, CDK5RAP3, NAP1L1, OBI1, HNRNPM, CLTC, TAMM41, FLNA, POLR2B, HNRNPLL, FANCD2, TELO2, INTS5, PPP2CB, HAL, RPS6, FAF2, MATR3, RPL13, GNL2, HSP90AB1, RBM25, RRP1B, DNM3, XPO1, ACTN4, CAPZA2, EIF2S3, USP9X, NOP53, POLDIP2, BRD9, ATP6V1H, NAT10, RPL28, DDOST, THADA, ARFGEF1, DDX39A, RP9, PRRC2B, GNB2, KRT6C, RPL12, MTMR1, RIF1, FRG1, HSPB1, RPL10, TNPO1, SLC16A1, NF1, XRCC5, COG2, ANGEL1, RPL30, SMC4, CDC5L, UPF1, EIF4A1, RFC4, AP4E1, BCAS2, KARS1, MAGED1, PLAA, IPO8, SLC25A3, GNAI2, PABPC4, HNRNPC, ATG9A, NUDT21, PKM, NCAPG, SVIL, FSD1, EIF3A, NAMPT, RBMX, RPL8, RPS17, RPS26, EIF4E, HNRNPA2B1, COPG1, PCM1, RANGAP1, DDX50, NUP160, NUP188, EIF3I, CKAP5, PABPC1, NSA2, ELAVL1, ILF3, SPTLC2, IFRD1, KIAA1671, OXSR1, NEFM, GFPT1, DDX6, SON, PRPF19, ARPC4, KPNA2, XPO7, MAP2K2, HSPA1A, STT3A, UFL1, PFKL, RPS27A, TRIP13, TARDBP, UBA1, H2BC11, DAP3, MMS19, FIP1L1, IQGAP1, ITPR3, EIF4G1, FAM120A, SMC2, DNAJA2, MDN1, PGM3, PRKAR2A, NOP58, WDR1, HDHD5, HNRNPA1, PSMB2, NDUFS2, POLE, PDCD2L, RBBP7, EIF4G2, TFB2M, PSMD12, NUP107, ITPR1, UQCRC2, PCNA, SRSF7, COG4, UBR5, MYH10, NCDN, RNF20, GNL3L, RPL4, IPO4, DNAJB6, ATAD3A, RFC3, LIG3, BCAR1, PNO1, NUP98, TUBB, WDR6, MAPRE2, RPS5, RPL5, TGM1, YBX1, MYL6, HBS1L, YTHDF2, SMC1A, MPDZ, SMPD4, RPS16, RAN, HSPA8, PDCD6, HLTF, GTF2I
